Paper: PMC12394505
Source: Rummagene, which extracts columns of genes from supplementary tables. Genes are given as human symbols even where the study used another organism, and not in the table's order.

Column: Table1.xlsx-Sheet1-KCNMA1
Genes (276): CHRNA4, GRIN3A, CLCN4, CLCN3, TRPC5, P2RX5, MCOLN3, TRPC3, KCNJ4, KCNJ13, KCNK1, PANX2, KCNS1, KCNA7, SCN2A, CHRNE, GLRA1, PANX1, HTR3D, GJC3, KCNK12, GABRA5, KCNK6, P2RX6, CHRNA7, TRPM3, TRPC6, GABRG2, KCNQ3, GABRE, KCNC1, SCN1A, CACNA1E, CNGA2, KCNA6, CLCN7, TRPC7, KCNG4, ITPR2, GRIA1, GABRD, HCN1, GRIN3B, GLRB, SCN10A, RYR3, CFTR, SCN5A, P2RX1, GJC1, CACNA1D, KCNJ16, GLRA3, TRPM2, GRIN2D, AQP5, KCNJ5, CATSPER4, KCNG3, GJB2, CHRNA10, KCNB2, KCNN4, GJB4, KCNH5, CACNA1C, GRIK4, TRPM1, KCNT1, CATSPER1, KCNQ2, GABRB1, KCNJ2, KCNK15, CHRNB4, KCNV1, PIEZO2, AQP4, KCNK9, GJB3, GRIA3, GABRA1, CHRNA3, ASIC2, KCNS3, ORAI2, CHRNB3, P2RX2, GRIN2C, SCN9A, GABRR3, CATSPER2, TRPV3, GABRG3, GJA5, KCNJ1, KCNF1, TRPM7, CNGA3, TRPM6, P2RX7, KCNQ4, CHRNA2, KCNK3, GRIN1, ORAI3, KCNN1, KCND3, GJE1, ITPR3, PKD2L2, CLCN6, KCNA1, KCNC4, ORAI1, KCNJ12, P2RX3, CHRNA6, KCNQ1, CACNA1S, KCNJ8, GJD4, HCN2, CNGA4, SCNN1A, PKD2L1, TRPA1, KCNG2, KCNV2, GRIK1, AQP11, PKD2, GJA1, CACNA1I, HTR3A, CACNA1B, KCNJ3, KCNK5, CATSPER3, KCNK16, KCNJ15, GABRG1, KCNC3, KCNT2, AQP2, CACNA1H, ITPR1, CNGB3, KCNC2, KCNH8, KCNA2, GRIA4, HVCN1, AQP6, TRPV4, CHRNA5, KCNA4, CLCN2, CHRND, GJA3, KCNK7, MCOLN1, KCNG1, KCNK13, GJB1, CHRNB2, KCNH2, NALCN, KCNH7, CLCNKB, AQP8, CHRNA9, GJA10, TRPC1, P2RX4, KCNH6, TRPM8, GRID1, SCN11A, SCN3A, GJA4, GRIK3, KCNK10, KCNK17, GJB6, RYR1, GJD3, HCN4, KCND2, PIEZO1, KCNA3, CNGB1, GABRB2, KCNK2, TRPV6, GRIN2A, GABRB3, RYR2, SCNN1D, KCND1, TRPC4, CHRNG, KCNK18, GRIA2, KCNJ10, KCNB1, ZACN, GJA8, TRPM5, ANO1, KCNJ14, GJC2, GJB5, SCN4A, HCN3, KCNA5, KCNS2, KCNH4, AQP3, MCOLN2, PANX3, GRIK2, TRPV5, TRPV1, GABRR1, MIP, AQP1, KCNN3, TPCN1, GABRA4, AQP10, ASIC3, GABRR2, KCNU1, GABRA6, KCNN2, CHRNA1, ASIC1, KCNH3, CLCN5, CHRNB1, TPCN2, CACNA1G, KCNQ5, KCNA10, KCNJ9, AQP7, SCNN1G, GRIN2B, GABRQ, SCN8A, CACNA1A, GABRP, SCNN1B, KCNH1, GABRA3, AQP9, HTR3C, CLCNKA, KCNK4, TRPV2, HTR3E, GRIK5, GJD2, CNGA1, HTR3B, GRID2, GJA9, KCNJ11, GLRA2, GJB7, GABRA2, CLCN1, TRPM4, KCNJ6, CACNA1F

Column: Table3.xlsx-Sheet1-gene
Genes (2396): ARID5B, FOXO1, RCAN2, SLIT3, GNA14, STUB1, MEF2C, PRDX2, COX6A1, TMEM248, DNAJB6, EWSR1, HMGN2, ADGRG1, ANKRD29, TOLLIP, KIDINS220, PRKAR1A, TINF2, GALNT2, HSD17B12, GNG7, RAPGEF5, USP20, TUBG1, RDH11, TPM4, RDX, MRPL55, ARL6IP1, MAP1B, AAMP, LONP2, RAB31, PLXDC2, DAB2, ARAF, ST13, OLFML3, RBMS2, NNMT, BICD2, PRELP, LSMEM2, RBPMS2, NFATC4, RERGL, PDIA3, NFE2L1, SSR1, FOXJ2, FAT1, BEX3, H3-3B, SBK2, MXD4, SCYL1, MAP7D1, FAM110B, NDRG1, KIAA1755, TXN, WRNIP1, RER1, CARHSP1, SGK1, TSR3, PSMD4, NUTF2, PTGFRN, TAX1BP1, FOXS1, CLTA, MAP1LC3B, GAPDH, TBCB, RASGRP2, TAX1BP3, MRPL49, TSC22D1, FCGRT, MYBPHL, ECM1, MYH11, EFNB2, PACSIN2, SMOC2, ATP6V1E1, PHGDH, SPON2, IFRD2, NGRN, KLHDC3, HDLBP, GUCY1A1, CRISPLD2, ILK, ADRM1, TCP1, ARHGAP17, UPP1, COX8A, DUSP3, PPP1R12A, BSG, MRPL24, SLC38A2, CPD, PHF1, TIPE1, EIF4G2, SLC20A2, RBM42, ZMIZ1, MMRN1, NUCB1, FYB1, DOCK6, ROCK1, UBC, SRGN, TAP1, PUM1, SLC25A4, ECI2, NT5DC2, IFITM3, HACD1, CTSK, PSMD2, ABR, CTNNB1, LRRC41, ATPAF1, USP22, SCARF2, DHRS9, MSC, FSTL1, SBDS, ANTXR1, ST6GALNAC6, CYB5A, TMED2, SMAD7, ACOT1, MXRA7, VEGFC, OST4, CORO1A, FIBIN, CHRD, MAP3K7CL, ANXA3, MYADM, MLEC, FREM1, PTPRC, NCBP2, HLA-E, ENG, CSDC2, ODC1, ASB2, ACO2, DNAJB1, ALDH2, TAF10, ESD, RAMP2, MFAP5, SPRY2, FERMT2, CD96, COXFA4L2, TRAPPC3, CPQ, FGFR1, NDUFC2, CCDC124, GIPC1, DPYSL2, ROCK2, FLT4, NDUFS3, MKRN1, MMP28, DDX3X, GSN, ADCY4, TNXB, EBF1, GPR20, CAP1, PTEN, GCOM1, IFI27L1, GRB10, IFITM2, CRIP1, NDUFB2, CDH19, DHPS, COL4A1, TUBB6, STIMATE-MUSTN1, TSPAN7, WSB1, LMOD2, CZIB, COL4A4, S1PR3, ARHGEF17, OR51E1, HLA-F, JUP, RPN2, FZD6, HECW2, UBA1, CNN2, MAPK1IP1L, PLAT, TP53INP2, ST6GALNAC3, RTF2, CYCS, KIRREL1, TMC6, FBXL3, ACKR3, CASP4, SDCBP, DES, XRCC6, PDIA5, CALCOCO1, BCAP31, FBXO9, TCF15, FAHD2A, MFAP2, TNS2, NOMO2, PDE4C, MAP1LC3A, USHBP1, C11orf58, DHX15, OBSL1, ATP5F1D, NCKAP1, MAP3K11, DUSP23, F11R, MYL6, TLN1, RARRES2, ATP6V1B2, SCRN1, EMILIN1, NECTIN2, PPP1R14C, PLXNB2, RRAS, ESYT2, CD34, FNTB, TMEM120A, PAM, EIF6, ZYX, ITGB2, MRPL20, SGCD, EIF3B, FTO, AHCYL1, COX7A1, CCN2, TAF7, ATP6AP2, SLC22A17, AP2M1, STRN4, SMARCC2, MICAL1, TPM1, HSPA1A, ATP5MJ, RTN4, TBC1D15, DMAC2, VSTM4, NFIA, MALL, YWHAZ, TM7SF2, PSMA7, IGFBP5, NOTCH3, CTNNA1, ACAN, APOL3, SMAD6, SLC14A1, PCBP4, NDUFA11, RTL8A, PXN, FGF1, INPP1, UBE2J2, LINGO1, ANXA2, GANAB, SYNPO2, YPEL5, EPHB2, PSME2, PGAM1, MOB2, UBA2, BCAS3, GBA2, SLC25A11, PTGES3, CAPZA2, UNC45A, SERPING1, PYGB, ANXA6, SIVA1, RBMS1, CNDP2, AK3, KLF6, PMVK, HAPLN2, PLD3, VCL, FZD4, DDX5, MYO1B, CD248, INPP5A, PHPT1, TPM2, PPARG, OGN, TUBA1B, INMT, LAMB1, PSMD1, CRYZL1, FST, ISLR, THOC6, FAM43A, HSPA12B, TM9SF3, RALGAPA2, BAD, ESAM, PLA2G2A, SPART, PNMA1, PTK2, TFF3, COL15A1, EIF4G1, BMX, RANBP3, LDHA, PDLIM3, AAMDC, STIM1, CRK, FDPS, EZR, ATP5PD, ZFP36L1, NFIB, SCARA5, PRXL2A, LIMCH1, FGL2, GYS1, HSP90AB1, MCM3, CCT6A, DKK3, MLF2, COL4A2, RAMP3, ARL4A, FAM120AOS, IGF2, ITM2A, ID3, TMEM37, IGFBP2, BCAS4, LGALS1, ITGB4, RAB34, ASS1, WWTR1, PYGM, FKBP2, CD151, PODXL, COLEC12, FOXC1, PLS3, FAM162A, MYO1E, QPRT, APOD, GPR4, NSMF, IRAG1, ANKH, MYOZ1, IST1, SNX3, FXYD1, MED29, ITGA10, CALU, MAFF, PSMC2, LBH, LRP10, TRPV2, GSTM3, PTGS1, TBL1X, IQSEC1, RAD23A, ACSS1, C1QTNF5, TNFRSF1A, SELPLG, NDE1, STAT5B, TIE1, IDI1, CCSER2, PUF60, LRP1, TMEM94, SUN2, PLEKHG1, SNCG, ABLIM1, UBE2N, PKIA, LUM, ARPC2, ITGA6, ITGB1BP1, TMEM106C, OSER1, NPRL3, MAF1, LIFR, HRCT1, TEK, RERG, CFH, SLC25A1, C14orf119, COX20, SORBS2, CCDC152, LEPROTL1, PGK1, S1PR1, LGI2, CAT, NPTN, SRPRA, TMEM204, ELK3, GFPT1, TGFBR3, MYL12A, NET1, MTFR1L, CORO1C, CHMP5, PLCB1, NPPB, COL18A1, RALY, SHARPIN, UBE2L3, MYOCD, HERC3, EIF3K, IDH3B, ACTR10, FBH1, HSF1, JADE1, RBFOX2, TSKU, DGKG, LRRC8A, TNFSF12, TCF21, F8, ITPKB, ARPC5, SCARF1, MS4A6A, ARHGEF10L, CCN1, EIF4EBP2, LRRC17, RRAD, CPSF7, PRMT1, RHOC, MAGED2, CXCL2, PPP1R12C, DYNLRB1, LPP, RPL24, GIMAP5, PMM1, SLC25A6, PDHA1, ATP2B4, ARHGAP1, GPBP1L1, PSME3, ATP5IF1, CASQ2, TMBIM6, SAE1, NBL1, COX7A2L, MAPRE2, NXF1, SGCB, UQCRH, RAB7A, CALHM2, OS9, TNFSF10, MARCKSL1, PSMD8, DMWD, B3GLCT, ENO1, MEF2D, SLC35B2, CDH6, EPHA3, CCDC50, SERPINA3, SAMD4A, RHOQ, TAPBP, RAB1B, SNRPD3, GTF3A, MYH9, TWSG1, HLA-DRA, TRDN, CHCHD10, ITGA1, PTGIS, SLCO3A1, NHERF2, ACTR1A, IDH3G, RNF180, PLXNB1, AKAP1, TSPAN31, OAT, CCT5, PIGT, RACK1, NAV1, GJC1, CALM2, TIMP2, STRAP, TIMM23, PHB1, HNRNPH1, VASN, HADHA, NENF, FADS3, TAGLN, TLR5, DBNL, JMJD8, PDLIM7, PHC2, CNOT12, DIPK1A, COX5B, PTPRA, CCT4, FUNDC2, MTCH1, SLC44A2, POLR2A, NDUFC2-KCTD14, TEX261, FADS1, EMC3, NMRK2, RPS2, PPP2R5D, ANO6, NPR3, SCPEP1, CYBRD1, ZBTB20, FLNB, ADAM15, NHP2, ID2, ZER1, C11orf96, FN1, WWP2, LEPROT, TMEM230, PSMB8, ACTA2, S100A13, FBXO7, EXTL3, EFHD1, ADCY6, CAVIN3, PINK1, TIMP3, ADH1B, UQCRFS1, BRD2, FILIP1, SOX9, PTPRF, PRCP, PRDX1, GTPBP1, GAS7, KAT2A, RBM39, PKIG, MATN2, NBR1, RNF144B, TAMALIN, DAPK3, PCSK7, COX6B1, SAP30BP, PPP1R14B, WDR45B, GIMAP1-GIMAP5, SHC1, LAPTM4B, HLA-DPA1, CD46, TOB2, CSNK1A1, SOX17, TRIOBP, ADGRF5, ADGRA2, H3-5, PDE7B, BTN3A2, LTAP1, PPP1R12B, TMEM127, BGN, HLA-DRB5, ACTA1, MOAP1, NDUFB8, RBM5, CRYAB, NXPH3, CNNM2, BMP4, FCER1G, PGF, F2R, GPAA1, PCYT2, XBP1, KLF11, ZFHX3, ATP5F1C, RHOB, CHMP1A, EHD2, ATP10A, NME4, JAG1, NDUFV1, CMYA5, LOX, LOXL2, PHLDA3, TM7SF3, ATL3, CD93, IGFBP6, SERINC1, PLVAP, ETS2, TXNIP, ATXN7L3B, FITM1, BRK1, TBX5, NDUFA12, LMO4, MGP, LGR6, SPARCL1, LAPTM4A, PAIP2, MYZAP, LYZ, AMFR, NRAP, GNAS, MX1, GABARAPL2, FABP5, NOP10, GLOD4, SPECC1, OAF, BCL3, PFDN1, AKR1C1, DVL3, PNKD, THSD1, AOC3, SELP, NIPSNAP2, TADA3, ERG, MXRA8, SQSTM1, COPRS, NIT2, SOX7, PLK2, KIF1C, C1orf122, PLEKHH3, USP2, CTNND1, ADAMTS4, PTBP1, RNH1, EGLN2, SDHD, MYL7, NUAK1, CABP1, IFI6, RANBP3L, CTSL, ARF4, BTG2, HSDL2, FABP4, SH3BGRL, PRKRA, NUMA1, GIMAP1, LAMA4, ABCA10, IGFBP4, PSMB4, MT1M, ADAMTS1, OLFML1, GUCY1B1, RNF220, MT1E, DLL4, EIF4H, RALB, NOTCH4, ICA1, NCOA4, C3, EPHX1, CHMP4C, VIM, ITGA7, SF3B2, APBB2, CBX7, VPS13D, DCAF7, PTN, BAMBI, PLCB4, GATA6, ECRG4, CST3, TNFRSF1B, IGSF10, ID1, DEPP1, AXL, CCNL2, DNASE1L3, ASAP1, SCRG1, EGFL7, FKBP5, MIF4GD, TCEAL9, EHD4, SLC6A6, HNRNPR, PALLD, ENO2, TPPP3, PDCD5, EHD1, RHEB, MORF4L1, MRPS18B, MYBPC3, IFI27, PPP1CB, CDH5, ATOH8, ZBTB16, MBNL2, TM9SF1, B2M, DAD1, FDFT1, PDK2, PTTG1IP, NKX2-5, PDHB, CRTC3, ARF5, HLA-G, ECI1, ZNF706, CNTFR, KLF10, RHOJ, SEC62, CNN1, CEMIP2, ADH5, PHLDB2, SIPA1L2, PGRMC1, GALNT18, BABAM1, PTOV1, CCM2L, TUFM, ADAMTS2, CBX5, ITGA3, ADSS1, TBC1D1, CYFIP1, HES4, SEMA5B, LNP1, ATP5ME, DCTN2, POPDC3, NTRK3, C1RL, TES, VAMP3, NUDCD3, MATR3, NCS1, PDE4B, C12orf60, PNRC1, MGAT1, ADAMTSL3, TSTD1, UNC5B, ACAT1, SON, PJA2, TIMM10B, KXD1, TMEM35B, NOTCH2, MYRIP, UQCRQ, MTHFD2, DACT3, PPP2CA, COL12A1, PDE2A, EPS8, RFLNB, IL10RA, TCN2, ALDH6A1, ITGA8, CCND1, GMFG, SELENOP, CD74, GAMT, TUBB, OAS1, COPS8, ARPC1B, SF3B1, CASKIN2, FMOD, KRTCAP2, MRPS15, MEA1, CARD10, SLC6A1, EMC4, CCDC86, GIMAP6, LGALSL, SORBS3, ACTG2, TPCN1, XAF1, PRDX4, KANK3, NDUFA10, MRTFB, LHFPL6, TACC1, LRRC32, APEX1, STARD3, CYB5R3, QSOX1, EXOSC7, SCN4B, PMF1, KIAA1191, CYP1B1, NTRK2, LCP2, UTRN, MUS81, SYNC, PITPNB, TGOLN2, SYVN1, POLR2E, HNRNPUL1, NOC2L, LTC4S, ATP5PO, DNAJC10, ACSL5, COPG1, CPE, ADCY3, KLF3, STAT1, SLC71A1, TMEM59, TTLL7, PPP1R15A, RNF10, RNF4, MYO1D, FLNC, MDFIC, NBDY, PDIA6, SPARC, TAF6, RNF5, PEAR1, SRRM2, MECOM, ABCA8, COX7C, HLA-DQB1, TMEM245, LIMS2, IFI35, SUN1, RRAGD, RAC2, ICAM2, CSNK1E, ASAP2, CDIPT, VAMP2, FHL2, EIF4A2, IMP3, ISYNA1, LAMB2, NPDC1, IGFBP3, ARHGEF40, FGD5, UBE2H, LCP1, NDUFB3, MPV17, WFDC1, ROBO4, CXCR4, VIT, PCDH9, GPRC5B, COL1A1, NFASC, NIBAN1, BMS1, LAMTOR5, PRR29, NEDD8, TM4SF18, EEF1A2, CCDC85B, PLSCR1, VAMP5, KDR, HID1, PRELID1, GADD45G, PDLIM5, HLA-A, CYTH2, NDUFB10, DPP7, CPOX, PRPF8, DAPK1, PDE1B, MYL6B, IRF7, PARP14, TCF4, EPDR1, TMEM8B, SHISA5, PPIA, CHPF, TCAP, CCN5, LSM14A, KLC2, CCNDBP1, TMED4, CHCHD3, SYTL2, C1S, NDFIP1, ZEB1, TLE1, LAMA2, ZNF532, PKHD1L1, COL6A3, ELMO2, EHBP1L1, PPFIBP2, IGFBP7, NTN4, RAC1, TNNT1, JUNB, PDLIM1, NOSTRIN, COPS7A, REEP1, PSMB3, EGR1, ILF2, MFRP, MTCP1, PCDH17, POSTN, CCND3, COL27A1, ATP6V1G1, PCYOX1, KCNIP2, RPS6KA2, SH3BGRL3, HIKESHI, TNFAIP1, OAS3, COX5A, ZDHHC4, LAMC1, ADAMTSL4, PFKM, CFL2, GPM6A, TMEM147, PDE4DIP, COX4I1, MAOB, FILIP1L, UQCR11, LOXL1, TMBIM1, CALR, COX7B, TNNI3, TPM3, CEP68, MANSC1, CLIC4, KCTD10, TMEM123, LMOD3, SLC6A9, CCT7, SELENOM, CARD8, TUBB4B, NOTCH1, TM9SF2, GNG11, CD53, SYNPO2L, HYAL2, TMEM109, GYPC, PRMT2, AKT1, KLHDC2, NPR1, DYNLL1, RBP7, ATP5MC3, VCAN, ACADS, MYL5, ADD3, MIMS2, SBF1, MTREX, ARMCX1, ALDOA, JAM2, SCARA3, SRP14, ADAMTSL2, CCT2, VWF, KCNJ8, WBP2, PDE1A, S100A1, HIGD1B, RASL11A, RHBDF1, HGS, DYNLT3, PMEPA1, CSPG4, SULF2, DTX3, SPEG, NOL3, S100A16, CLEC14A, GPAT2, TMEM9, EPHB6, RGS5, IFNGR1, SNTA1, CEP126, RGS7BP, CLEC3B, PDE3A, SMARCB1, LRRTM1, MUSTN1, TMSB10, RPS6, PLPPR2, ATP5F1A, CDO1, HMGN3, CIAO1, ZFAND6, YPEL3, TP53I11, ELN, CSDE1, PPP1R14A, A2M, ATP2A2, WBP11, ACADVL, ARPC1A, ARL1, SEMA3C, MRPL21, LPCAT4, FOSB, SCN7A, NDUFS2, FUS, LUZP1, GGT5, C1QTNF2, DNAJC8, ANKRD10, FUCA2, HLA-C, TRIM22, ACTN1, FKBP1C, GADD45B, HEYL, CBFA2T3, SYPL1, BTNL9, SLN, TM4SF1, TNNC1, MFAP4, JUND, MYCT1, PEF1, ARHGAP31, ENSA, ATP6AP1, GRIP2, MB, SLC19A1, GUK1, DAG1, CLTC, NELFE, CRIP2, LTBP1, SRSF3, LDLRAD3, FGFR3, HIBADH, COL3A1, NRP1, MYL4, TMOD3, ANO1, ARRDC2, PODN, NT5C3B, TMEM50A, PLCE1, CTSC, ECE1, TPST2, FABP3, FKBP8, SYDE1, ABI3BP, LTBP4, PIAS3, NR4A1, TNFAIP6, COL4A3, RANBP1, PID1, ANXA1, CD59, HSBP1, RETREG3, SNX21, EDF1, CBX6, HTRA1, PARK7, GEM, SDHC, RNASEH2C, RMND5B, ABTB1, SUSD5, MCAM, SMARCA1, IL1R1, BRD3, MTUS2, SLC40A1, CHSY1, SPTB, NCK2, SLC16A2, PFKL, SDHA, TPI1, HOOK2, RAB5B, DBNDD2, TMEM255B, IFIT3, HSPA5, FSCN1, BMPR2, MAT2A, FRY, METRN, PCOLCE, C2CD4B, NAXD, TBX20, DIPK2B, VWA1, TUBGCP2, NARS1, SMIM3, SERPINB6, GIMAP8, TNNT3, TMEM129, RELA, GALNT11, HTRA3, PRKD2, EMP1, LDB3, MXI1, ZFP36, CASC3, NRIP2, ANKRD1, DARS1, HNRNPK, NTF3, ELOVL5, ASAH1, INF2, TNFSF13B, FBLN5, FMC1-LUC7L2, PBXIP1, GPD1L, INKA1, MRPL32, NDUFB4, NTHL1, PDGFRB, LRRFIP1, PCDH12, CARD16, IER5L, ZFAND5, PTPRM, RASSF4, CD9, FXYD6, YBX3, KIF5B, PHLDB1, TAOK2, NDUFS5, FAIM2, RCBTB1, P4HB, SNRPN, ARHGEF7, GNAI2, SNTB2, TIMP1, AKR7A2, TUBA1A, NR2F2, ENTPD3, DENND2B, RAPGEF3, SLC25A29, REEP5, RASIP1, GDF9, CDC37, ARL6IP4, ATG13, VPS35, FRZB, SGCE, PLEKHA6, GPS2, LDB2, HSPB7, PRKCH, CCDC80, C1QTNF1, HMCES, GPRC5C, MCRIP1, CIMAP1B, ARCN1, CDS2, SHE, ANGPTL1, JCAD, ATP5PB, WTIP, BCL6B, MSRB2, IGSF3, ETS1, ROR1, KBTBD2, CUL1, MAML1, PSAP, ATP1B3, MYOM1, PEBP1, C7, MMRN2, CKB, STOML2, RTL8C, HDAC5, HIRIP3, NCOA7, NFIX, KLC4, DDOST, CLU, NOD1, COX4I2, PKM, RBM24, PIK3R3, ITGA9, TPD52L2, DDB1, SORT1, USP10, THBS2, IMMT, TYW1, HEG1, POLDIP2, CDKN1A, CLDND1, SMG7, ZSCAN18, KCNAB1, NEBL, THRA, NEDD9, IFITM1, SERPINH1, KCNK17, PLPP1, MRPS18A, TUSC2, NRP2, NAPA, ARL3, CAP2, AKAP8L, COL14A1, MAPK7, HFE, ABLIM3, GABPA, PLPP3, FGF14, SVIL, COL8A1, ARHGEF15, EID1, EMCN, GPC1, ID4, HAAO, COL21A1, FKBP4, PLEKHO1, C1QBP, SRL, RFX2, NDRG4, ANAPC11, MTMR2, CHRM3, TBP, PI4KB, CHMP3, COL6A2, ITGA5, CTDSP2, ANXA11, NME3, GARRE1, SOD1, TACC2, TMEM14C, PTH1R, CIB2, TXNDC12, CHMP2A, IFIT1, WDR13, TNS1, KIAA0040, RGS3, SEC14L1, UQCR10, BCL7B, MT1A, PTMA, OLFML2A, SLC25A3, DAAM2, SOX18, NCAPH2, ARHGAP21, SOD2, HADHB, RBMX, FKBP9, ADGRE5, ZNF135, FBXW5, COPB2, RASL11B, DCAF6, C1orf21, TAGLN2, BNIP3L, GNB1, AIG1, SSC5D, SLIT2, APOLD1, UROD, MYH10, EFEMP1, AKR1C3, CPNE2, OGG1, PPP2R1A, NSMCE1, NDUFA1, H1-0, TCEA2, KLF2, PSMC3, UBE2S, CEBPB, SREBF2, TRIR, TSPYL4, RNF7, COL1A2, TFG, SERPINE2, CDC34, MARVELD1, EEF1A1, GOLIM4, HK1, LIMA1, PKN3, NUCLEOLIN, HPCAL1, DYRK3, UQCRC1, PRKG1, CTSO, MRGPRF, SRSF5, RAB23, EVA1C, SNN, SNRPB, C3orf70, SOX13, FBLN1, CUEDC2, HSPA1B, IL6ST, TUBG2, RAB3D, ACOT8, UQCC5, NDRG2, ETFB, HNRNPM, PABIR1, HCST, PPP1R1A, PTPRB, TXN2, TMEM47, MMP2, FYN, DLL1, IP6K2, SYNGR2, OAZ2, STOM, LEPR, UCK1, PHLDA2, GRHPR, COXFA4, GOLGB1, CFI, RPS18, SPRY1, FBN1, ITPK1, PCOLCE2, MSN, SLCO2A1, STAB1, FLI1, NUDT4, LY6E, NFE2L2, MEST, TSPAN15, NDUFA9, GPS1, RHOA, AKAP12, JUN, ECHS1, CLMP, RAB1A, LAMA5, NT5E, FAM13A, THSD7A, NHSL1, STARD7, MYOZ2, RIPOR3, DYNLT1, PRSS23, CYC1, PEA15, ARID5A, APBB1, POLR3H, GJA4, SMDT1, APBB1IP, EDNRB, SELENOW, NFIL3, CFD, SERPINI1, ACTN2, KAT7, ITM2B, RCN1, TERF2IP, PRDX3, TSPAN4, TYROBP, CALCOCO2, STAT3, CENPT, CTSH, B3GNT2, RUSC2, IL15RA, YIF1A, GSTM4, CYYR1, NFKBIA, TMEM38B, PARVB, TRAF5, JPH2, ADIRF, CSRP2, SURF4, CAMK1, GDI1, DDX1, PI16, MGLL, DAZAP2, IMPDH2, CLIC2, RPN1, SULT1A3, TOX2, ACE, F10, IFI16, BST2, PML, PSMF1, NOMO3, FTH1, LTBP3, UCKL1, SULT1A4, HSPA9, ZNF511, COL5A1, FMO2, OMD, G0S2, RAMP1, PLEKHG2, FAM32A, PLCL1, APLP2, LGALS3, SH3BP4, CD63, THBD, PLCG2, LDHB, SASH1, FOXC2, WDR6, GSTP1, TRIM55, HSPB6, FAM162B, GCK, OCIAD2, VPS4A, KCNN3, SPIN1, CDC42EP4, RTN3, FKBP1A, CRACR2B, CSRP1, FGF12, ZEB2, NDN, SURF1, JAM3, RBM14, NGF, NOMO1, TMSB4X, PLAC9, YWHAH, DSTN, NLGN4X, ADGRG6, CLTB, C6, HSPB8, PLA2G5, NR1H2, MAPRE1, KLHL31, HRC, TMEM205, SSBP2, A4GALT, SLC35A4, CACNA1H, DPF2, TPGS2, DCN, PRPF6, EXOC3L2, UQCRC2, TFPI, ART4, FAM107B, NUPR1, TECRL, CDC123, AMIGO2, MSRB3, XRCC5, GNA11, JAG2, FAS, RNF187, ANK2, POLE3, SEC61A1, RCSD1, CES2, INSR, SCP2, SORBS1, KCNMB1, TUBA1C, CYSTM1, MFGE8, BMERB1, VDAC1, KLHL23, AIF1L, PTPRG, VKORC1, AP3M2, DDX11, BDH2, GMDS, ITFG1, DDX24, PRCD, WDR83OS, KANK1, MAPK3, PAPLN, KLC1, ACTN4, CKM, MCFD2, RRAGA, AFAP1L1, MRPL43, ELMO1, COL13A1, BCAM, HARS1, WDR45, CAPNS1, TGFBR2, CFHR1, DUSP1, HSPB3, RAB18, POR, CTDSPL, FLT1, NPPA, UBB, TMEM150C, ACOT2, TENT5A, RGS6, DIPK1B, ADAM9, HLA-B, NRGN, AK1, PRKCD, ORAI1, VAPA, CCL14, MCF2L, PPM1L, STING1, SYNE2, SPTBN1, TJP2, NEGR1, NOL4L, GATA2, IL32, CANX, RASL12, LMO2, FYTTD1, GLRX5, GHITM, TM6SF1, NRARP, MOCS1, PON2, SARAF, MID1, TJP1, CMC4, GBP3, FLOT1, CDC42EP1, MYL9, SGPL1, GATA4, SH2D3C, DDIT3, MYL12B, CD58, UBQLN2, MTSS1, CNTNAP3, VDAC2, MYH7, BEX4, MYOM2, PSMB6, RNASE1, AGBL5, RGS4, MAGEH1, MBTPS1, PARP9, B4GALNT1, SMARCD3, RYK, TSPAN3, HP1BP3, PKP4, TMEM107, TBX2, TMOD1, SYNE1, DYNC1I2, ADORA2B, EIF2B1, AURKAIP1, PKDCC, UQCRB, CCDC3, HES1, EFNA1, CD81, CKMT2, CYGB, PRKACA, HEXIM1, TSC2, CCDC92, MAT2B, IL3RA, PKD2, ZC3H13, TOB1, SEC31A, SOD3, CASP1, PPIC, ADGRD1, SPAG7, CCT3, PCIF1, CHRDL1, ASPN, C1orf198, STARD8, EDN1, NGFR, PCMT1, CIRBP, CD2BP2, AQP1, PEX19, CDON, UBE2J1, CAMKK2, EXOC7, DEF8, LITAF, HCLS1, DIRAS1, PIK3C2B, MPG, SUSD2, MOK, SLC12A4, FBLN2, SF3B6, PLTP, HSPB1, PYURF, PRPSAP1, HIF1AN, SLC41A3, PQBP1, CALM1, BMP6, KANK2, S100A10, SLC35G2, ST8SIA6, ZNF362, LYL1, ITIH5, AOPEP, SH3RF2, LGALS3BP, NRN1, AATF, EXOC3, KDELR2, STAT6, PPP2R3B, TBC1D17, MAP7D3, PLEKHH2, SULF1, AFDN, SLC8A1, ITM2C, SIGMAR1, MED27, KCNA5, COX14, TGM2, GAS6, EBF2, ADCY9, CXXC1, MRC2, ATP5PF, RO60, GPX3, MAPK12, LAD1, MTUS1, CHCHD2, MYO1C, SERTAD4, TSPAN18, NIT1, EMC7, ABI3, SERINC3, SNURF, PIP4K2C, ERBB2, EDNRA, PDZRN3, PROCR, PLN, LDLRAD2, PLXNA2, EMP2, HEY2, SMIM12, MGST1, HNRNPH2, NELFCD, DOCK9, STC1, CRYM, ARVCF, TMEM51, ALKBH5, BEST1, MEOX2, PAK1, ARHGAP10, COLGALT2, HBP1, ARL2, RPS28, C1orf115, TIMMDC1, C1R, ABCA6, TMEM87A, ADD1, ECSCR, ADH1C, PALMD, FHL1, ARAP3, FOS, GADD45A, COL4A5, SNF8, PDGFA, FBXO31, VEGFA, ITGB1, FHL3, KAT5, YWHAE, SUMO2, HLA-DRB1, PGAM2, MRNIP, FLNA, FARP1, NOS3, DYNC1LI2, SPRY4, ADGRL4, DPT, CLMN, ZNF331, ATP5MK, ANKMY2, COX6A2, RBBP7, CD200, TRIP10, AEBP1, S100A11, RAB11B, GIMAP2, PHLDA1, PELO, HSPA8, ADAM33, SHISA4, ANXA7, RIMKLB, CAVIN1, WARS1, GBP4, EIF1B, RASA4B, CNP, NPNT, ADIPOR1, MYLK, CAV2, KLHDC8B, AKR1C2, MGST2, PSMC5, SOCS2, MMP19, PCDH1, OSBPL1A, LRPAP1, VEZF1, PIM3, CRTAP, LDOC1, MANBAL, ATF3, POLD2, DLC1, MT1X, ARHGAP44, TMEM259, SPATS2L, SPTAN1, HHEX, MRFAP1, CBR1, GIMAP4, SNX9, RAI2, SERPINF1, NCAM1, DST, SLC25A5, HTR2B, RSU1, PDE5A, CX3CL1, NDUFAB1, GPR137, RBM14-RBM4, GIMAP7, RHOBTB3, SMTN, CLDN5, FOXN3, RGS16, ATP1A1, CSGALNACT1, IQGAP2, LAP3, SMPX, ME3, PLXND1, RBMS3, DCHS1, RASA4, BNC2, AP1M1, LPAR6, EPAS1, RBPMS, SAMD14, WDFY2, RGL3, PRDX5, SNU13, SUCLA2, CLPTM1, PSMB5, MT2A, LGI4, MAN2A2, VANGL1, GASK1B, TGFB1I1, GPI, EIF3I, CTNNAL1, CCND2, COL6A1, EHD3, TMEM88, NOP16, SGCA, DUSP6, FMNL1, COPS6, USP11, ARGLU1, C4B, LMOD1, HYAL1, LRRC10B, HIF1A, GPC3, MYO6, GADD45GIP1, SPOCK1, FOXP4, GLG1, COBLL1, GPNMB, TXNDC5, CNBP, SLC39A6, TMED10, FAM107A, CACNA1C, PECAM1, KIAA1671, CSRP3, CRHBP, VAMP8, SDF4, USP19, LGMN, PLLP, COPA, ADI1, PALM2AKAP2, PCP4L1, SPOP, ATP5F1E, ATP5MC1, ITGA11, GNB2, TMED9, PDGFRA, THBS1, ADCY5, EEF2, NDUFA8, ENPEP, NDUFS7, SHANK3, EFEMP2, ACVRL1, CBLN1, RAB7B, RBM4, GBP2, ARIH2, SF3B4, SRP68, CTSF, SYNM, FBXO3, CLSTN1, CALD1, RABGAP1, ACTB, PDK4, SGMS1, PHACTR2, PDCD6, ABCA9, BCAP29, MGST3, MDH1, LAMA3, LMNA, ENTPD1, EPHB4, MRPL2, CDK4, CNN3, PSMB1, JAK1, MPRIP, SBSPON, ATP1B2, STXBP1, GNA12, FXYD5, EIF2S1, COLEC11, WDR1, H1-10, TNNT2, KTN1, YBX1, PARM1, ACTC1, TMEM98, ATP5F1B, PPFIBP1, TMEM184B, BICC1, APOL1, SLC41A1, FZD1, INPP5B, HCFC1R1, SLMAP, CES1, ACTG1, PPP1R16B, IER2, PSMB9, PLEKHA5, PSMD7, C4A, RPH3AL, SLC7A2, ADISSP, UBE2M, CD164, ZFYVE21, PTGDS, CUTA, IDS, ATP1A2, TRAM1, ARHGDIB, BTN3A1, HNRNPC, TINAGL1, CPED1, ITPRID2, ALDH1A1, PTPRK, IFI44L, CCDC107, AGT, CALCRL, IFI44, ARHGEF39, CAV1, ADRA2A, ABCG1, CYP21A2, GLUL, DMPK, TCF25, FBLIM1, LAPTM5, PLSCR4, ATP5MG, CTTN, MFNG, ARF1, BRD3OS, RAB11A, RAB6A, HLA-DMA, RASD1, HSPG2, YWHAQ, MYH6, VCP, GPR161, WFS1, BCS1L, CREB3, TRO, SELENBP1, TRIM8, LZTS2, CAVIN2, PTP4A3, OSBPL9, ST6GAL1

Column: Table6.xlsx-channel-related_GSE79768-ID; Table7.xlsx-channel-related_GSE115574-ID
Genes (259): KCNC3, KCNQ1, KCNA7, ORAI3, TRPV4, GRIK3, GJC1, RYR3, HCN2, KCNA4, CNGB3, KCNV1, KCNH6, AQP10, CHRNB4, CLCN4, MCOLN3, KCNQ4, SCNN1D, PKD2L1, KCNJ4, SCNN1G, AQP3, KCNG2, CHRNB3, CATSPER1, CHRNA4, GJA3, KCNT1, KCNJ13, KCNB2, CHRNB2, RYR1, CHRND, GRIK1, KCNJ2, KCNK7, GJB1, KCNJ3, P2RX6, GRIA1, CHRNA1, GRIN2A, GJA4, PANX2, AQP6, SCN1A, CNGA4, CNGA3, AQP5, TRPV3, TRPM5, GLRA2, GABRA5, TRPM2, ITPR1, GABRB2, PKD2, KCNJ8, P2RX3, HCN4, GLRA1, TRPA1, CACNA1D, ASIC1, KCNH8, HCN3, CACNA1F, KCNJ11, KCNC2, CACNA1G, PANX1, KCNJ15, KCNK2, KCNN2, GJB4, SCN5A, ORAI1, AQP1, KCNK9, GABRG2, SCN10A, KCNV2, TPCN1, GRIA2, KCNK3, CLCNKB, KCNK1, HTR3A, GABRD, GABRR1, KCNJ16, ASIC2, KCNK6, CNGB1, KCNK4, GRIN2D, ZACN, CLCN3, AQP2, ORAI2, MCOLN1, KCNN1, KCNH3, TRPM1, GRIK2, P2RX5, GJB5, CHRNA10, KCNG4, SCN11A, GABRR2, KCNK13, GRID2, AQP8, GJD2, KCNF1, ANO1, GJD4, SCN9A, KCNH5, GJD3, KCNN4, GABRQ, KCNJ14, GRIN1, AQP9, CHRNE, KCNH1, CLCN5, KCNH4, TRPC1, TRPC5, GABRA3, P2RX4, KCNQ3, KCNMA1, GABRR3, TRPM6, TRPM8, TRPC4, SCN4A, TRPV2, GRIA4, KCND3, KCNJ6, CATSPER3, MIP, KCNS2, CACNA1E, CHRNG, NALCN, GJA5, SCNN1B, KCNA6, KCNJ1, KCNH7, KCNJ9, GABRG3, GJB2, AQP4, KCND2, KCNK5, GABRA2, KCNT2, KCNK16, GABRB1, CLCN1, TRPM7, KCNA3, CFTR, SCN2A, GJA1, KCNU1, KCNG3, RYR2, KCNS3, GABRA6, CHRNA9, P2RX1, KCNK15, HTR3C, TPCN2, GRIK4, CACNA1B, HVCN1, KCNA5, GRIN2C, KCNJ5, KCNN3, HTR3B, GABRA1, SCN3A, PIEZO2, KCNB1, AQP11, CLCN7, GRIK5, GJB3, KCNQ5, TRPV5, KCNS1, GABRB3, GRIN2B, GRIN3B, TRPC3, TRPC7, CACNA1S, GJB6, TRPV6, SCNN1A, CACNA1H, CACNA1C, KCNA2, GRID1, KCND1, KCNC4, CLCN2, CHRNA5, CNGA1, KCNH2, KCNQ2, MCOLN2, GABRP, CLCN6, KCNK12, P2RX2, KCNK17, KCNG1, P2RX7, KCNJ10, KCNC1, GRIA3, GABRA4, ITPR2, TRPM3, CHRNA6, CHRNA3, SCN8A, CHRNB1, GLRB, KCNK10, GLRA3, TRPC6, GABRG1, ITPR3, TRPM4, HCN1, PIEZO1, PKD2L2, GJC2, PANX3, KCNA10, CACNA1I, GJA10, GJA8, GRIN3A, KCNA1, CHRNA2

Column: Table6.xlsx-diffGene_Exp-ID
Genes (66): GJA10, MIP, ITPR3, SCNN1A, CHRNB1, CFTR, AQP4, GJA4, GABRB3, GABRA4, CHRNA5, KCNK12, SCN10A, TRPM6, GABRR1, ITPR2, PIEZO2, GJD4, GABRG2, KCNU1, CACNA1G, HCN4, CHRNG, CNGA3, PKD2L2, KCNJ10, KCNS1, KCNG1, GRIN3A, CLCN3, CHRNA3, KCNT2, GRIA1, TRPC1, TRPV5, CHRNA10, GABRP, SCN8A, GRIA2, KCNQ4, GRIA3, HTR3C, GJB4, TRPM7, CACNA1D, GJA3, GJA8, SCN4A, ANO1, CHRNA4, GLRA2, GRIK2, KCNC2, KCNK1, ZACN, CHRNA9, CNGA1, ASIC2, GJD2, KCNK13, ASIC1, KCNH6, KCNA2, CLCN5, CACNA1S, RYR1

Column: Table7.xlsx-diffGene_Exp-ID
Genes (32): KCNJ5, KCNK4, GJA3, KCND3, KCNJ4, P2RX5, SCNN1D, ANO1, KCNC1, KCNN2, CACNA1G, CACNA1C, CACNA1D, GABRA5, KCNH2, CLCN6, RYR3, ORAI1, AQP4, TRPV2, KCNK3, KCNK5, GRIN2A, CHRNB1, MCOLN3, CLCN5, KCNJ2, KCNMA1, GRIN2C, GRIK2, KCNJ3, CLCNKB
